Paper: PMC8758783
Gene lists read by software from the paper's tables and supplementary files (Rummagene). Names were converted to human gene symbols, whatever the organism studied; row order is not kept.

Column: 42003_2021_2973_MOESM6_ESM.xlsx-Sheet1-Gene
Caption: in ubiquitination. Additional functional pathways are listed in Supplementary Fig. 7 and Supplementary Data **3**  Supplementary Data 3
Genes (232): ABCA5 ABLIM1 ABRACL ACTN1 ADA2 ADGRG7 AK4 AK6 AKAP8L ANKRD11 ANKRD26 ANKRD36 ANXA5 ARGLU1 ARMC2 ATG101 BBS2 BRCA2 BUD23 CALR CAMK2D CAT CBX1 CCNB1IP1 CCNL1 CCT4 CCT8 CD164 CD59 CENPW CEP350 CHAC1 CHCHD2 CHD2 CLHC1 CMTM8 CNN3 CNTNAP2 COMT CRKL CROT CRYZ CSNK1G3 CSRP1 CSRP2 CSTB CTSB CUL3 CYCS CYFIP1 DAAM1 DAB1 DLK1 DNAJC15 DPH3 DRC8 DYNC2I2 EEF1A1 EGLN3 EIF1AY EIF3A EIF3B ELOVL5 EMP2 ENAH EPHA4 EXOC5 FAM184A FBXO9 FGD4 FGFR1 FNBP1L FOS FRA10AC1 FTH1 FYRD1 FZD7 GHITM GNAS GNB1 GOLT1B GOPC GPATCH8 GPC3 GTF2I GXYLT1 HIC2 HLA-B HNRNPA3 HNRNPC HSD17B4 HSPA1A HSPA1B HSPA8 HYCC1 IARS1 IPO5 IPO7 IPO9 IQCB1 IRX3 KMT2A LANCL1 LGI1 LMAN1 LSM3 LUC7L3 MAP3K12 MCL1 MED15 MGMT MLF1 MRPL15 MRPL17 MRPS21 MT-CO3 MT-CYB MT-ND5 MYL12A MYL6 MYL9 MYO10 NAALAD2 NAP1L5 NCALD NDUFA12 NDUFB11 NDUFB6 NIPA2 NKX6-1 NLRP2 NME1 NME4 NONO NR1D2 NSA2 NSMCE1 NUDT21 NUP62 OSBPL8 PALLD PCBP1 PCSK1 PDAP1 PDIA6 PEG10 PFKP PGD PGK1 PHB1 PHTF1 PHYH PKP2 PLCB4 PLIN2 POU6F2 PSMA4 PSMB5 PSMC3IP PSMD7 PSMG3 PTGR1 PTPRZ1 RAB4A RAB9A RALGPS2 RANBP1 RBM12 RBM39 RFWD3 RNF26 RNPC3 RPA3 RPN2 RRAGB RRAGD RRP7A RSRC2 RTCB S100A6 SFSWAP SHH SHROOM3 SLC25A4 SLC7A8 SLK SMARCA4 SMARCB1 SNAP29 SNX9 SOD1 SPATA7 SPRED1 SRA1 SREK1IP1 SRSF9 STK33 SUGT1 TAGLN TASOR TCEAL5 TCEAL7 TCF25 TCTN3 TET3 THAP7 THUMPD3 TIMELESS TMEM38B TRA2A TRMT1L TSPYL5 TTC12 TTC3 TUBGCP5 TUT4 TYW3 UBE2D2 UQCRFS1 USP49 VPS39 VWA5A WDR11 XPOT YPEL1 ZNF280D ZNF37A ZNF528 ZNF593 ZNF75A ZNF83 ZSCAN30

Column: 42003_2021_2973_MOESM13_ESM.xlsx-data_figure_7-Gene_names_1; 42003_2021_2973_MOESM13_ESM.xlsx-data_figure_7-Gene_names_4
Caption: Supplementary Data 10
Genes (2169): AARS1 AASDHPPT AASS ABAT ABCA8 ABCE1 ABCF1 ABHD10 ABHD14B ABR ABRACL ABRAXAS2 ACAA1 ACAA2 ACACA ACADM ACADVL ACAT1 ACAT2 ACBD3 ACIN1 ACLY ACO1 ACO2 ACOT13 ACOT7 ACOX1 ACP1 ACP2 ACSL3 ACTG1 ACTL6A ACTL6B ACTN1 ACTN4 ACTR10 ACTR1A ACTR1B ACTR2 ACTR3 ACYP1 ADAR ADD1 ADD2 ADD3 ADH5 ADK ADNP ADPRS ADRM1 ADSL ADSS2 AFDN AFG3L2 AGFG1 AGK AGO1 AGO2 AGPAT1 AGPS AHCY AHCYL1 AHCYL2 AHSA1 AIFM1 AIMP1 AIMP2 AK1 AK2 AK3 AK4 AKAP12 AKAP9 AKR1A1 AKR1B1 ALCAM ALDH16A1 ALDH18A1 ALDH1B1 ALDH2 ALDH3A2 ALDH4A1 ALDH6A1 ALDH7A1 ALDH9A1 ALDOA ALDOC ALKBH5 ALYREF AMPD2 AMPH ANK2 ANKFY1 ANKMY2 ANP32A ANP32B ANP32E ANXA1 ANXA11 ANXA3 ANXA4 ANXA5 ANXA6 ANXA7 AP1B1 AP1G1 AP1M1 AP1S2 AP2A1 AP2A2 AP2B1 AP2M1 AP2S1 AP3B1 AP3B2 AP3M1 APEH APEX1 API5 APMAP APOE APP APPL1 APRT ARCN1 ARF4 ARF5 ARF6 ARG2 ARGLU1 ARHGAP1 ARHGDIA ARHGEF2 ARHGEF7 ARID1A ARID3A ARL1 ARL3 ARL6IP5 ARL8A ARL8B ARMCX3 ARPC1A ARPC2 ARPC3 ARPC5 ARPC5L ARSA ARSB ASAH1 ASMTL ASNS ASPH ATAD1 ATAT1 ATG3 ATG4B ATIC ATOX1 ATP1A1 ATP1A3 ATP1B1 ATP1B3 ATP2A2 ATP2B1 ATP5F1A ATP5F1B ATP5F1C ATP5IF1 ATP5ME ATP5MG ATP5MK ATP5PB ATP5PD ATP5PF ATP5PO ATP6V0A1 ATP6V0D1 ATP6V1A ATP6V1B2 ATP6V1C1 ATP6V1D ATP6V1E1 ATP6V1G1 ATP6V1H ATRIP ATXN10 ATXN2 ATXN2L ATXN7L3B BAG2 BANF1 BASP1 BAX BAZ1B BCAM BCAP31 BCAS2 BCAT1 BCAT2 BCCIP BCKDHA BCKDHB BCLAF1 BLVRB BPGM BPNT1 BRCC3 BRD3 BRD4 BRIX1 BRK1 BSG BTF3 BTF3L4 BUB3 BUD31 BYSL BZW1 BZW2 C12orf57 C1QBP CA2 CAB39 CACNA2D1 CACYBP CAD CADM1 CADM2 CADM3 CADM4 CADPS CALB1 CALD1 CALR CALU CAMK2D CAMKV CAMSAP3 CAND1 CANX CAP1 CAP2 CAPG CAPN1 CAPN2 CAPNS1 CAPRIN1 CAPZA1 CAPZA2 CAPZB CARHSP1 CARM1 CARS1 CASK CASP3 CBR1 CBS CBX1 CBX3 CBX5 CBX8 CCAR1 CCAR2 CCDC12 CCDC124 CCDC6 CCDC88A CCS CCT2 CCT3 CCT4 CCT5 CCT6A CCT7 CCT8 CD2BP2 CD59 CD81 CD99 CDC37 CDC42 CDC42BPB CDC50A CDC5L CDC73 CDH2 CDK5 CDK5RAP3 CDKN2AIP CDS2 CDV3 CELF1 CELF2 CENPV CEP170 CEP41 CERT1 CETN2 CFAP20 CFDP1 CFL1 CFL2 CGGBP1 CHAMP1 CHD4 CHD7 CHERP CHLSN CHMP2A CHMP4B CHMP5 CHN2 CHORDC1 CHTOP CIAO2B CIAPIN1 CIRBP CISD1 CISD2 CKAP4 CKAP5 CKB CLASP2 CLGN CLIC1 CLIC4 CLINT1 CLIP2 CLTA CLTB CLTC CLU CMAS CMBL CMPK1 CNBP CNDP2 CNN2 CNN3 CNOT1 CNOT12 CNOT9 CNP CNPY2 CNRIP1 CNTN1 CNTNAP2 COA7 COASY COMT COPA COPB1 COPB2 COPE COPG1 COPG2 COPS2 COPS3 COPS4 COPS5 COPS6 COPS8 COPZ1 CORO1A CORO1B CORO1C COTL1 COX17 COX4I1 COX5A COX5B COX6B1 COX7A2 CPD CPE CPNE1 CPNE3 CPSF1 CPSF3 CPSF4 CPSF6 CPSF7 CPT2 CPVL CRABP1 CRABP2 CRACD CRIP2 CRK CRKL CRMP1 CROCC CRTAP CRYZ CS CSDE1 CSE1L CSK CSNK2A2 CSRP1 CSRP2 CSTB CSTF1 CSTF2 CSTF2T CSTF3 CTBP1 CTBP2 CTNNA1 CTNNA2 CTNNB1 CTNNBL1 CTNND1 CTPS1 CTPS2 CTSA CTSB CTSC CTSD CTSZ CTTN CUL1 CUL2 CUL3 CUL4B CUL5 CWC15 CXADR CYB5B CYB5R1 CYB5R3 CYC1 CYCS CYFIP2 CYP51A1 CYRIB CZIB DARS1 DAZAP1 DBI DBN1 DBNL DCAF7 DCAKD DCC DCK DCLK1 DCPS DCTN1 DCTN2 DCTN3 DCTN4 DCTPP1 DCUN1D1 DCX DCXR DDAH1 DDAH2 DDB1 DDC DDI2 DDOST DDRGK1 DDX1 DDX17 DDX18 DDX19A DDX21 DDX23 DDX39A DDX39B DDX3X DDX42 DDX46 DDX5 DDX50 DDX6 DECR1 DEK DENR DERA DFFA DHRS1 DHRS7 DHX15 DHX36 DHX9 DIABLO DIAPH1 DICER1 DIPK2A DIS3 DKC1 DLAT DLD DLG1 DLG3 DLG4 DLGAP4 DLST DNAJA1 DNAJA2 DNAJB1 DNAJB11 DNAJC10 DNAJC11 DNAJC7 DNAJC8 DNAJC9 DNASE2 DNM1L DNM2 DOCK7 DPF2 DPM1 DPM3 DPP3 DPP7 DPYSL2 DPYSL3 DPYSL4 DPYSL5 DR1 DRAP1 DRG1 DSP DSTN DTD1 DTX3 DUSP3 DUT DYNC1H1 DYNC1I2 DYNC1LI1 DYNC1LI2 DYNLL1 DYNLL2 DYNLT1 EBP ECH1 ECHDC1 ECHS1 EDC4 EDF1 EEA1 EEF1A2 EEF1B2 EEF1D EEF1G EEF2 EFNB3 EFTUD2 EHD1 EIF1 EIF2A EIF2AK2 EIF2B1 EIF2B3 EIF2S1 EIF2S2 EIF3A EIF3B EIF3D EIF3E EIF3F EIF3G EIF3H EIF3I EIF3J EIF3K EIF3L EIF3M EIF4A1 EIF4A2 EIF4A3 EIF4B EIF4E EIF4EBP2 EIF4G1 EIF4G2 EIF4H EIF5 EIF5B EIF6 ELAVL1 ELAVL2 ELAVL3 ELAVL4 ELMOD2 ELOB ELOC ELP1 ELP3 EMC1 EMC2 EMC7 EMD EML4 ENAH ENO1 ENO2 ENO3 ENOPH1 ENSA ENY2 EPB41 EPB41L1 EPB41L2 EPB41L3 EPHB2 EPHX1 EPHX2 EPM2AIP1 EPN1 EPRS1 EPS15L1 ERC1 ERGIC1 ERH ERLIN1 ERLIN2 ERO1A ERP29 ERP44 ESD ESYT1 ETF1 ETFA ETFB EWSR1 EXOC4 EXOSC10 EZR FABP5 FABP7 FADS2 FAF2 FAHD1 FAM162A FAM50A FARP1 FARSA FARSB FASN FAU FBL FBXO22 FDFT1 FDPS FEN1 FERMT2 FH FHL1 FIBP FIS1 FKBP10 FKBP1A FKBP2 FKBP3 FKBP4 FKBP5 FKBP7 FKBP8 FLNA FLNB FLNC FLOT1 FLOT2 FMR1 FN3K FNBP1L FNTA FSCN1 FSD1 FTO FTSJ3 FUBP1 FUBP3 FUCA1 FUCA2 FUS FXR1 FXR2 FXYD6 G3BP1 G3BP2 G6PD GAA GABARAPL2 GABRA3 GALC GALK1 GALNT2 GANAB GAP43 GAPDH GART GATD3 GBE1 GCA GCN1 GCSH GDAP1 GDAP1L1 GDI1 GDI2 GDPD1 GEMIN5 GFPT1 GGH GLB1 GLDC GLG1 GLMN GLO1 GLOD4 GLRX GLRX3 GLRX5 GLUD1 GLUL GLYR1 GMFB GMPR2 GMPS GNA11 GNA13 GNAI1 GNAI2 GNAI3 GNAO1 GNAQ GNAS GNB1 GNB2 GNB3 GNG12 GNG2 GNG3 GNG5 GNL1 GNL2 GNL3 GNPDA1 GNPNAT1 GNS GOLGA2 GON7 GORASP2 GOT1 GOT2 GPC2 GPC4 GPD2 GPHN GPI GPM6A GPRIN1 GPS1 GPSM1 GPX1 GPX4 GRB2 GRHPR GRN GSK3A GSK3B GSPT1 GSR GSS GSTA4 GSTK1 GSTM2 GSTM3 GSTO1 GSTP1 GTF2F1 GTF2F2 GTF2I GTF3C3 GTF3C4 GTF3C5 GTPBP1 GTPBP4 GUK1 H1-0 H1-10 H1-2 H1-3 H1-4 H1-5 H2AC21 H3-7 H4C1 HACD3 HACL2 HADH HADHA HADHB HAGH HARS1 HAT1 HCFC1 HDAC2 HDAC6 HDDC2 HDGF HDGFL2 HDGFL3 HDHD2 HDLBP HEBP1 HEBP2 HECTD4 HEXA HEXB HGS HIBADH HIBCH HINT1 HINT2 HINT3 HIP1 HK1 HK2 HLA-A HM13 HMGA1 HMGA2 HMGB2 HMGB3 HMGCL HMGCS1 HMGN1 HMGN2 HMGN4 HNRNPA0 HNRNPA2B1 HNRNPA3 HNRNPAB HNRNPC HNRNPD HNRNPDL HNRNPF HNRNPH1 HNRNPH2 HNRNPH3 HNRNPK HNRNPL HNRNPLL HNRNPM HNRNPR HNRNPU HNRNPUL1 HP1BP3 HPRT1 HRAS HRC HS2ST1 HSD17B10 HSD17B12 HSD17B4 HSD17B7 HSDL1 HSDL2 HSP90AA1 HSP90AB1 HSP90B1 HSPA13 HSPA4 HSPA4L HSPA5 HSPA8 HSPA9 HSPB1 HSPD1 HSPE1 HSPH1 HTATSF1 HUWE1 HYOU1 HYPK IARS1 IARS2 IDH1 IDH2 IDI1 IFT27 IGF1R IGF2BP1 IGF2BP2 IGF2BP3 IGF2R IGFBP2 IK ILF2 ILF3 ILKAP IMMT IMPA1 IMPDH2 INA IPO4 IPO5 IPO7 IPO9 IQGAP1 IRF2BPL IRGQ ISLR2 ISOC1 ISOC2 IST1 ISYNA1 ITGB1 ITPA JAGN1 JPT1 JUP KARS1 KBTBD11 KCTD12 KDM1A KDM3B KHDRBS1 KHSRP KIDINS220 KIF21A KIF21B KIF2A KIF5B KIF5C KLC1 KLC2 KLC4 KPNA2 KPNA3 KPNA4 KPNB1 KRAS KRT18 KTN1 KYAT3 L1CAM L1TD1 LAMA1 LAMB1 LAMC1 LAMP1 LAMP2 LAMTOR1 LAMTOR3 LAMTOR5 LANCL1 LANCL2 LAP3 LARP1 LARS1 LAS1L LASP1 LBR LDHA LDHB LETM1 LGALS1 LGALS3BP LHPP LIG3 LIMS1 LIN28A LIN28B LIN7A LIN7C LLGL1 LMAN1 LMAN2 LMNA LMNB1 LMNB2 LONP1 LPP LRP1 LRPAP1 LRPPRC LRRC40 LRRC47 LRRC57 LRRC59 LSAMP LSM12 LSM14A LSM14B LSM2 LSM3 LSM4 LSM5 LSM6 LSM7 LSM8 LSS LTA4H LUC7L LUC7L2 LUC7L3 LY6H LYPLA1 LZIC LZTFL1 MACF1 MACROD1 MACROH2A1 MACROH2A2 MAGED2 MAGOH MAGT1 MAN2B1 MANBA MANF MAOB MAP1A MAP1B MAP1LC3A MAP1S MAP2 MAP2K2 MAP2K6 MAP4 MAP4K4 MAP6 MAP7D1 MAPK1 MAPK14 MAPK3 MAPK8IP3 MAPRE1 MAPRE2 MAPRE3 MAPT MARCKS MARCKSL1 MARK3 MAT2A MAT2B MATR3 MAZ MBD3 MBOAT7 MCAM MCCC2 MCM2 MCM3 MCM4 MCM5 MCM6 MCM7 MCMBP MCRIP1 MCTS1 MDH1 MDH2 MDK MDN1 ME2 MEAK7 MECP2 MESD MEST METAP2 MFAP1 MFF MFGE8 MICAL1 MID1 MIF MLEC MMUT MOGS MOV10 MPG MPI MPP2 MPST MRC2 MRE11 MRPL44 MRPL49 MRPS23 MRPS27 MRPS31 MRPS7 MRTFB MSH2 MSH6 MSI1 MSI2 MSN MT-ATP8 MT-CO2 MT1X MTA2 MTAP MTCH2 MTCL3 MTDH MTFR1L MTHFD1 MTHFD1L MTPN MTREX MTX2 MVD MVP MXRA7 MYBBP1A MYDGF MYEF2 MYG1 MYH10 MYH9 MYL6 MYO18A MYO1B MYO6 NAA10 NAA15 NAA50 NACA NACC1 NAE1 NAGA NAGK NAMPT NANS NAP1L1 NAP1L4 NAPA NAPB NARS1 NASP NAT10 NBEA NCAM1 NCBP1 NCDN NCKAP1 NCLN NCOA5 NDRG1 NDUFA10 NDUFA11 NDUFA8 NDUFAF4 NDUFB10 NDUFS1 NDUFS2 NDUFS3 NDUFS8 NDUFV1 NEBL NECAP1 NEDD4L NEFL NEFM NEK9 NELFA NENF NES NFASC NHERF1 NHLRC2 NHP2 NIF3L1 NIPSNAP1 NIT1 NIT2 NLN NMT1 NNT NOC2L NOL11 NOLC1 NONO NOP56 NOP58 NOVA1 NOVA2 NPC2 NPEPPS NPM1 NR3C1 NRBP1 NRCAM NRDC NRM NSDHL NSF NSFL1C NSUN2 NT5DC2 NTM NTMT1 NTN1 NTPCR NUCB1 NUCKS1 NUCLEOLIN NUDC NUDCD2 NUDT16L1 NUDT21 NUDT3 NUDT5 NUMA1 NUP133 NUP155 NUP160 NUP205 NUP210 NUP214 NUP37 NUP54 NUP85 NUP93 NUTF2 NXF1 NXN OAT OCIAD1 OCIAD2 OCRL OGA OGDH OGT OLA1 OPA1 OPTN OSBP OSBPL10 OSBPL8 OSGEP OTUB1 OXCT1 OXSR1 P3H1 P4HA1 P4HA2 P4HB PA2G4 PABPC4 PABPN1 PACS1 PACSIN2 PAFAH1B1 PAFAH1B2 PAFAH1B3 PAICS PAIP1 PAK2 PAK3 PALLD PALM PANK4 PAPSS1 PARK7 PARP1 PAWR PBDC1 PBRM1 PBXIP1 PCBP1 PCBP2 PCBP4 PCCA PCCB PCK2 PCM1 PCMT1 PCNA PCNP PCSK1 PCSK1N PCYOX1 PDAP1 PDCD5 PDCD6 PDCD6IP PDE12 PDE6D PDHA1 PDHB PDIA3 PDIA4 PDIA6 PDLIM1 PDLIM5 PDS5A PDS5B PDXK PDXP PDZD11 PEA15 PEBP1 PEG10 PELP1 PEPD PES1 PEX11B PFAS PFDN1 PFDN2 PFDN4 PFDN5 PFDN6 PFKL PFKM PFKP PFN1 PFN2 PGAM1 PGD PGK1 PGLS PGM1 PGM2L1 PGM3 PGRMC1 PGRMC2 PHB1 PHB2 PHF5A PHF6 PHGDH PHPT1 PHYHIPL PICALM PIN1 PIN4 PIP4K2B PITPNA PITPNB PITPNM1 PKIA PKM PLAA PLBD2 PLCD1 PLCG1 PLD3 PLEC PLEKHA5 PLIN2 PLIN3 PLOD1 PLOD2 PLPBP PLPPR3 PLS3 PLTP PLXNA1 PMPCA PMPCB PMVK PNN PNP PODXL POGLUT1 POGZ POLD1 POLDIP3 POLR2A POLR2B POLR2C POLR2I PON2 POR PPA1 PPA2 PPAT PPIA PPIB PPID PPIF PPIH PPIL1 PPIL4 PPM1A PPM1B PPM1E PPM1G PPME1 PPP1CA PPP1CB PPP1R12A PPP1R21 PPP1R7 PPP1R8 PPP2CB PPP2R1A PPP2R2A PPP2R5D PPP2R5E PPP3CA PPP4C PPP4R2 PPP4R3A PPP5C PPP6C PPP6R3 PPT1 PQBP1 PRAF2 PRCP PRDX1 PRDX2 PRDX3 PRDX4 PRDX5 PRDX6 PREP PREPL PRKACB PRKAG1 PRKAR1A PRKAR2A PRKAR2B PRKCSH PRKDC PRKRA PRMT1 PRMT5 PRNP PRP4K PRPF19 PRPF3 PRPF31 PRPF40A PRPF6 PRPF8 PRPSAP2 PRR36 PRRC1 PRRC2C PRXL2A PSAP PSAT1 PSEN1 PSIP1 PSMA1 PSMA2 PSMA3 PSMA4 PSMA5 PSMA6 PSMB1 PSMB2 PSMB3 PSMB4 PSMC1 PSMC2 PSMC3 PSMC4 PSMC5 PSMC6 PSMD1 PSMD10 PSMD11 PSMD12 PSMD13 PSMD14 PSMD2 PSMD3 PSMD4 PSMD5 PSMD6 PSMD7 PSMD8 PSMD9 PSME1 PSME2 PSME3 PSMF1 PSPC1 PSPH PTBP1 PTBP2 PTBP3 PTGES3 PTGR1 PTK2 PTK7 PTMA PTMS PTPN1 PTPN11 PTPN23 PTPRS PTRH2 PUF60 PXDN PXN PYCR1 PYCR2 PYGB PYGL PYM1 QDPR QPRT RAB10 RAB12 RAB14 RAB18 RAB1A RAB1B RAB21 RAB2A RAB2B RAB35 RAB3A RAB3B RAB3C RAB3D RAB3GAP1 RAB4A RAB5A RAB5B RAB5C RAB6A RAB6B RAB7A RAB8A RAB8B RABEP1 RABGAP1 RAC1 RAC3 RACK1 RAD23B RAD50 RAE1 RALA RALY RAN RANBP1 RANBP2 RANBP3 RANBP6 RANGAP1 RAP1GDS1 RARS1 RASA1 RAVER1 RBBP4 RBBP7 RBM10 RBM12 RBM14 RBM15 RBM17 RBM25 RBM26 RBM28 RBM3 RBM39 RBM4 RBM42 RBM8A RBMX RBP1 RBX1 RCC1 RCC2 RCN1 RCN2 RCOR2 RDH11 RDX RECQL RFC4 RHOA RHOB RHOT1 RIC8A RNASET2 RNF2 RNF7 RNH1 RNMT RNPEP RNPS1 RO60 RPA1 RPA2 RPA3 RPE RPL10 RPL10A RPL11 RPL12 RPL13 RPL14 RPL15 RPL18 RPL18A RPL19 RPL21 RPL22 RPL23 RPL23A RPL24 RPL27 RPL27A RPL28 RPL29 RPL3 RPL30 RPL31 RPL32 RPL34 RPL35 RPL35A RPL36 RPL37A RPL38 RPL4 RPL5 RPL6 RPL7 RPL7A RPL8 RPL9 RPLP1 RPLP2 RPN1 RPN2 RPRD1A RPRD1B RPS10 RPS11 RPS12 RPS13 RPS14 RPS15 RPS15A RPS16 RPS17 RPS18 RPS19 RPS2 RPS20 RPS21 RPS23 RPS24 RPS25 RPS27 RPS27A RPS27L RPS28 RPS3 RPS3A RPS4X RPS5 RPS6 RPS6KA3 RPS7 RPS8 RPS9 RPSA RRBP1 RRM1 RRP12 RRP9 RRS1 RSL1D1 RSU1 RTCA RTCB RTF1 RTL1 RTN1 RTN3 RTN4 RTRAF RUFY3 RUVBL1 RUVBL2 S100A11 S100A13 SACM1L SAE1 SAFB SALL2 SAMM50 SAP18 SAR1A SARM1 SARNP SART1 SART3 SBDS SCAMP1 SCARB2 SCCPDH SCFD1 SCLY SCP2 SCRIB SCRN1 SCRN2 SCYL2 SDC2 SDCBP SDF2 SDHA SDHB SDSL SEC11A SEC13 SEC16A SEC22B SEC23A SEC23B SEC24B SEC24C SEC31A SEC61B SEC63 SEH1L SELENBP1 SELENOF SEPHS1 SEPTIN11 SEPTIN3 SEPTIN5 SEPTIN6 SEPTIN7 SEPTIN9 SERBP1 SERPINB9 SERPINH1 SETX SF1 SF3A1 SF3A2 SF3A3 SF3B1 SF3B2 SF3B3 SF3B4 SF3B5 SF3B6 SFPQ SFXN1 SFXN3 SGPL1 SGTA SH3BGRL SH3BGRL3 SH3GL1 SH3GLB1 SH3GLB2 SHMT2 SHTN1 SKIC3 SKIC8 SKP1 SLC16A3 SLC17A6 SLC25A1 SLC25A11 SLC25A12 SLC25A13 SLC25A22 SLC25A24 SLC25A3 SLC25A4 SLC25A5 SLC25A6 SLC2A1 SLC35A4 SLC39A10 SLC3A2 SLC44A2 SLC7A5 SLIRP SLIT2 SLK SLTM SMARCA4 SMARCA5 SMARCB1 SMARCC1 SMARCC2 SMARCD1 SMARCE1 SMC1A SMC3 SMC4 SMCHD1 SMS SMU1 SNAP25 SNAP91 SNAPIN SNCA SNCG SND1 SNF8 SNRNP200 SNRNP70 SNRPA SNRPA1 SNRPC SNRPD1 SNRPD2 SNRPD3 SNRPE SNU13 SNW1 SNX1 SNX12 SNX2 SNX4 SNX5 SNX6 SOD1 SON SORD SPAG9 SPART SPATS2L SPCS2 SPCS3 SPTAN1 SPTBN1 SPTBN2 SRC SRGAP2 SRI SRM SRP14 SRP54 SRP68 SRP72 SRPRB SRR SRRM1 SRRM2 SRRT SRSF1 SRSF11 SRSF2 SRSF3 SRSF4 SRSF5 SRSF6 SRSF7 SRSF9 SSB SSBP1 SSR1 SSR4 SSRP1 SSU72 STAG2 STAM STAT1 STAU1 STIP1 STK39 STMN1 STMN2 STOML2 STRAP STT3A STT3B STX12 STX7 STX8 STXBP1 SUB1 SUCLA2 SUCLG1 SUCLG2 SUGP2 SUGT1 SULF1 SUMO1 SUMO2 SUN2 SUPT16H SUPT5H SURF4 SV2A SYAP1 SYMPK SYN1 SYN3 SYNCRIP SYNE2 SYNJ1 SYT1 TAF15 TAGLN TAGLN2 TAGLN3 TALDO1 TARS1 TATDN1 TBC1D13 TBCA TBCB TBCD TBCE TBL1XR1 TCAF1 TCEA1 TCEAL3 TCEAL5 TCERG1 TCOF1 TCP1 TERF2 TERF2IP TF TFAM TFCP2 TGOLN2 TH THOC2 THOC3 THOP1 THRAP3 THUMPD1 THUMPD3 THY1 THYN1 TIA1 TIMCC TIMM13 TIMM44 TIMM8B TIMM9 TIPRL TJP1 TKT TLE3 TLN1 TM9SF2 TM9SF3 TMCO1 TMED10 TMED2 TMED3 TMED4 TMED9 TMEM167A TMEM33 TMEM35A TMEM43 TMOD2 TMOD3 TMPO TMSB4X TMX1 TNPO1 TNPO3 TOLLIP TOM1 TOMM22 TOMM34 TOMM40 TOMM70 TOP1 TOP2A TOP2B TOR1AIP1 TP53BP1 TP53I3 TPBG TPD52 TPD52L2 TPH1 TPI1 TPM1 TPM2 TPM3 TPM4 TPP1 TPP2 TPPP3 TPR TPT1 TRA2A TRA2B TRAFD1 TRAP1 TRIM2 TRIM28 TRIM33 TRIM71 TRIO TRIP12 TRIR TRMT10C TRMT112 TRNT1 TSC22D1 TSFM TSG101 TSLIG3B TSN TSPAN6 TSTD1 TTLL12 TTR TTYH3 TUBA1B TUBA1C TUBB TUBB2A TUBB2B TUBB3 TUBB4A TUBB4B TUBB6 TUBB8 TUFM TWF1 TWF2 TXN TXNDC12 TXNDC17 TXNDC5 TXNL1 TXNRD1 U2AF2 U2SURP UBA1 UBA2 UBA3 UBA5 UBA6 UBAP2L UBE2I UBE2K UBE2L3 UBE2M UBE2N UBE2O UBE2V2 UBFD1 UBL4A UBLCP1 UBQLN1 UBQLN2 UBQLN4 UBR4 UBTF UBXN1 UBXN7 UCHL1 UCHL3 UFC1 UFL1 UGDH UGGT1 UGP2 UMPS UPF1 UQCR10 UQCRB UQCRC1 UQCRC2 UQCRH UQCRQ UROD USH2A USO1 USP10 USP11 USP14 USP47 USP5 USP7 USP9X UTP14A VAC14 VAMP2 VANGL2 VAPA VAPB VARS1 VASP VAT1 VAT1L VAV2 VCL VCP VDAC1 VDAC2 VDAC3 VGF VIM VKORC1L1 VPS25 VPS26A VPS26B VPS29 VPS35 VPS45 VPS4B VTA1 VTN VWA5A WARS1 WASF3 WASHC5 WBP11 WDHD1 WDR1 WDR12 WDR18 WDR36 WDR5 WDR77 WDR82 WLS WRNIP1 WTAP XAB2 XPNPEP1 XPO1 XPO5 XPO7 XPOT XRCC5 XRCC6 XRN2 YARS1 YBX1 YKT6 YLPM1 YTHDF2 YTHDF3 YWHAB YWHAE YWHAG YWHAH YWHAQ YWHAZ ZC2HC1A ZC3H11A ZC3H14 ZC3H15 ZC3H4 ZC3HAV1L ZCCHC3 ZFR ZMYM2 ZMYND8 ZNF207 ZNF326 ZNF428 ZNF512 ZNF638 ZPR1 ZRANB2 ZYX

Column: 42003_2021_Article_2973.nxml--Upregulated_in_PINK1
Caption: an important role in ubiquitination (Fig. 6b) and PD pathology (Fig. 6c and Table **3**)  Central nodes of the DEG network are associated with PD (Fig. 6c)HSPA8 (also known as HSP73, HSC70)Autophagy, part of the catabolic pathway for α-synuclein86Mediates mitophagy by regulating the stability of PINK1 protein87Impaired gene expression in sporadic PD88EEF1A1Interacts with Parkin (PARK2)82HNRNPCPart of the poly ADP-ribose (PAR) cell death pathway accountable for selective dopaminergic neuronal loss99PSMA4Interacts with Parkin (PARK2) and FBX07 (PARK15)82CYCSCTD gene-disease associations - Parkinson disease gene set63ACTN1It is a binding partner of mitochondrial-shaping proteins171PGK1Activation of PGK1 partially restored motor function and slowed disease progression69PHBSHHBRCA2VPS39Plays complex functions in endocytic and autophagic pathways177UQCRFS1CNTNAP2GWASdb SNP-disease associations, Parkinson’s disease gene set63Plays a role in the formation of protein aggregates and PD95,96CUL3PLCB4Motor defect consistent with ataxia in Plcb4-null mice100EGLN3Prolyl hydroxylase targets substrates for ubiquitination178RALGPS2
Genes (20): ADA2 ADGRG7 BBS2 CALR CMTM8 DRC8 FOS GOPC HNRNPC MLF1 MT-CYB NAP1L5 NLRP2 PTGR1 RSRP1 S100A6 TCEAL5 TSPYL5 ZNF280D ZNF528

Column: 42003_2021_Article_2973.nxml--Unnamed_5
Genes (23): ACTN1 CD59 COMT CRYZ CYFIP1 DLK1 ENAH EXOC5 GPC3 HSPA8 LGI1 LMAN1 MYL12A MYL6 NIPA2 OSBPL8 PALLD PGK1 RANBP1 SLC25A4 TYW3 ZNF37A ZNF880

Column: 42003_2021_Article_2973.nxml--Node_gene
Genes (16): ACTN1 BRCA2 CNTNAP2 CUL3 CYCS EEF1A1 EGLN3 HNRNPC PGK1 PHB1 PLCB4 PSMA4 RALGPS2 SHH UQCRFS1 VPS39

Column: 42003_2021_2973_MOESM5_ESM.xlsx-Sheet1-Source
Caption: (PPI) information obtained from the STRING and GeneMANIA databases59,61. The network we obtained includes **2**  Supplementary Data 2
Genes (41): ABCA5 ADA2 AK4 ANKRD11 ANKRD26 ANXA5 ARGLU1 ATG101 AZI2 BRCA2 CALR CAMK2D CBX1 CCNB1IP1 CCNL1 CCT4 CCT8 CD164 CD59 CEP350 CHD2 CNN3 CNTNAP2 COMT CRKL CROT CRYZ CSNK1G3 CSRP2 CSTB CTSB CYCS CYFIP1 DAAM1 DLK1 DNAJC15 DPH3 DRC8 EEF1A1 EGLN3 EIF3A

Column: 42003_2021_2973_MOESM5_ESM.xlsx-Sheet1-Target
Caption: (PPI) information obtained from the STRING and GeneMANIA databases59,61. The network we obtained includes **2**  Supplementary Data 2
Genes (52): AK6 ANKRD26 ATG101 AZI2 CALR CAMK2D CCNB1IP1 CCNL1 CCT4 CCT8 CD164 CEP350 CHCHD2 CHD2 CNN3 CNTNAP2 CROT CSNK1G3 CSRP2 CSTB CTSB CUL3 CYCS DAAM1 DLK1 DPH3 EEF1A1 EGLN3 EIF3A EIF3B EMP2 ENAH EPHA4 FAM184A FGFR1 FNBP1L FZD7 HIC2 HYCC1 MYO10 NKX6-1 NSA2 PLIN2 RTCB TCEAL7 TCTN3 THAP7 TTC6 TUT4 XPOT YPEL1 ZNF528

Column: 42003_2021_2973_MOESM5_ESM.xlsx-Sheet1-Source_1
Caption: (PPI) information obtained from the STRING and GeneMANIA databases59,61. The network we obtained includes **2**  Supplementary Data 2
Genes (27): EIF3A EIF3B ELOVL5 EMP2 ENAH EPHA4 EXOC5 FBXO9 FGFR1 FOS FRA10AC1 FTH1 FZD7 GHITM GNAS GNB1 GOPC GPATCH8 GPC3 GTF2I HIC2 HNRNPA3 HNRNPC HSD17B4 HSPA1A HYCC1 TASOR

Column: 42003_2021_2973_MOESM5_ESM.xlsx-Sheet1-Target_1
Caption: (PPI) information obtained from the STRING and GeneMANIA databases59,61. The network we obtained includes **2**  Supplementary Data 2
Genes (43): AK6 CMTM8 EPHA4 EXOC5 FGD4 FGFR1 FOS FTH1 FZD7 GHITM GPATCH8 GPC3 GTF2I GXYLT1 HNRNPA3 HNRNPC HSD17B4 HSPA1A HSPA1B HSPA8 HYCC1 IARS1 IPO5 IPO7 KIF27 KMT2A LGI1 LRIG3 LSM3 LUC7L3 MYL6 MYO10 NCALD NR1D2 NSA2 NUP62 PDIA6 PKP2 PLIN2 RTCB TASOR TCEAL7 YPEL1

Column: 42003_2021_2973_MOESM5_ESM.xlsx-Sheet1-Source_2
Caption: (PPI) information obtained from the STRING and GeneMANIA databases59,61. The network we obtained includes **2**  Supplementary Data 2
Genes (25): HSPA1A HSPA1B HSPA8 IARS1 IPO5 IPO7 IPO9 IQCB1 IRX3 KIF27 KMT2A LANCL1 LGI1 LMAN1 LRIG3 LSM3 LUC7L3 MAP3K12 MCL1 MED15 MLF1 MRPL15 MRPL17 MRPS21 MYL12A

Column: 42003_2021_2973_MOESM5_ESM.xlsx-Sheet1-Target_2
Caption: (PPI) information obtained from the STRING and GeneMANIA databases59,61. The network we obtained includes **2**  Supplementary Data 2
Genes (37): AK6 CENPW FNBP1L IARS1 IPO5 IPO7 IPO9 KIF27 KMT2A LGI1 LMAN1 LRIG3 LSM3 LUC7L3 MCL1 MRPL15 MRPL17 MRPS21 MYL12A MYL6 MYL9 MYO10 NAALAD2 NCALD NDUFB11 NONO NUDT21 OSBPL8 PALLD PCSK1 PLIN2 RBM12 SRSF9 TCEAL7 TTC6 YPEL1 ZNF37A

Column: 42003_2021_2973_MOESM5_ESM.xlsx-Sheet1-Source_3
Caption: (PPI) information obtained from the STRING and GeneMANIA databases59,61. The network we obtained includes **2**  Supplementary Data 2
Genes (23): MYL12A MYL6 MYL9 MYO10 NAALAD2 NCALD NDUFA12 NDUFB11 NDUFB6 NIPA2 NKD1 NKX6-1 NME1 NME4 NONO NR1D2 NSA2 NUDT21 NUP62 OSBPL8 PALLD PCBP1 PCSK1

Column: 42003_2021_2973_MOESM5_ESM.xlsx-Sheet1-Target_3
Caption: (PPI) information obtained from the STRING and GeneMANIA databases59,61. The network we obtained includes **2**  Supplementary Data 2
Genes (37): AK6 FGD4 MYL9 MYO10 NAALAD2 NCALD NDUFA12 NDUFB6 NIPA2 NKD1 NME1 NME4 NONO NR1D2 NSA2 NUDT21 NUP62 OSBPL8 PALLD PCBP1 PCSK1 PDAP1 PDIA6 PEG10 PHYH PKP2 PLIN2 RALGPS2 RBM12 SHH SHROOM3 SLK TTC3 TUT4 VWA5A ZNF528 ZNF593

Column: 42003_2021_2973_MOESM5_ESM.xlsx-Sheet1-Source_4
Caption: (PPI) information obtained from the STRING and GeneMANIA databases59,61. The network we obtained includes **2**  Supplementary Data 2
Genes (21): PCSK1 PDAP1 PDIA6 PEG10 PFKP PGD PGK1 PHB1 PHTF1 PHYH PKP2 PLCB4 PLIN2 POU6F2 PSMA4 PSMB5 PSMC3IP PSMD7 PTPRZ1 RAB4A RALGPS2

Column: 42003_2021_2973_MOESM5_ESM.xlsx-Sheet1-Target_4
Caption: (PPI) information obtained from the STRING and GeneMANIA databases59,61. The network we obtained includes **2**  Supplementary Data 2
Genes (44): AK6 FGD4 GXYLT1 NAP1L5 NLRP2 PDIA6 PEG10 PGD PGK1 PHB1 PHTF1 PHYH PKP2 PLCB4 PLIN2 PSMA4 PSMB5 PSMD7 PTPRZ1 RALGPS2 RANBP1 RBM39 RFWD3 RPA3 RPN2 RRAGD RSRP1 RTCB S100A6 SHH SLC25A4 SLK SMARCA4 SOD1 SPATA7 SPRED1 SRSF9 TAGLN TCEAL7 TMEM38B TSPYL5 TTC6 YPEL1 ZNF280D

Column: 42003_2021_2973_MOESM5_ESM.xlsx-Sheet1-Source_5
Caption: (PPI) information obtained from the STRING and GeneMANIA databases59,61. The network we obtained includes **2**  Supplementary Data 2
Genes (18): RALGPS2 RANBP1 RBM12 RBM39 RFWD3 RNPC3 RPN2 RRAGB RRAGD RRP7A RSRC2 RSRP1 RTCB S100A6 SC5D SFSWAP SH3YL1 SHH

Column: 42003_2021_2973_MOESM5_ESM.xlsx-Sheet1-Target_5
Caption: (PPI) information obtained from the STRING and GeneMANIA databases59,61. The network we obtained includes **2**  Supplementary Data 2
Genes (43): AK6 CHAC1 FGD4 FNBP1L GXYLT1 RBM39 RNPC3 RPA3 RPN2 RRAGB RRAGD RRP7A RSRC2 RSRP1 RTCB S100A6 SC5D SFSWAP SH3YL1 SHH SHROOM3 SLC25A4 SLC7A8 SLK SMARCA4 SMARCB1 SOD1 SPATA7 SPRED1 SRA1 SUGT1 TAGLN TCEAL5 TCEAL7 TCF25 TIMELESS TMEM38B TTC3 TUBGCP5 TUT4 VWA5A YPEL1 ZNF528

Column: 42003_2021_2973_MOESM5_ESM.xlsx-Sheet1-Source_6
Caption: (PPI) information obtained from the STRING and GeneMANIA databases59,61. The network we obtained includes **2**  Supplementary Data 2
Genes (23): SHH SHROOM3 SLC25A4 SLC7A8 SLK SMARCA4 SMARCB1 SOD1 SPATA7 SPRED1 SRA1 SRSF9 SUGT1 TAGLN TCEAL5 TCF25 TCTN3 THAP7 THUMPD3 TIMELESS TMEM38B TRA2A TSPYL5

Column: 42003_2021_2973_MOESM5_ESM.xlsx-Sheet1-Target_6
Caption: (PPI) information obtained from the STRING and GeneMANIA databases59,61. The network we obtained includes **2**  Supplementary Data 2
Genes (35): AK6 BUD23 FGD4 FNBP1L NLRP2 PSMG3 RPA3 SLC7A8 SLK SMARCA4 SOD1 SPATA7 SPRED1 SRA1 SUGT1 TAGLN TCEAL5 TCEAL7 TCF25 THAP7 THUMPD3 TMEM38B TRA2A TSPYL5 TTC12 TTC3 TUBGCP5 TUT4 TYW3 UBE2D2 UQCRFS1 VWA5A XPOT ZNF280D ZNF528

Column: 42003_2021_2973_MOESM5_ESM.xlsx-Sheet1-Source_7
Caption: (PPI) information obtained from the STRING and GeneMANIA databases59,61. The network we obtained includes **2**  Supplementary Data 2
Genes (23): BBS2 BUD23 CLHC1 CMTM8 STK33 TTC3 TTC6 TUBGCP5 TUT4 TYW3 UBE2D2 UQCRFS1 USP49 VPS39 VWA5A WDR11 XPOT ZNF280D ZNF37A ZNF593 ZNF83 ZNF880 ZSCAN30

Column: 42003_2021_2973_MOESM5_ESM.xlsx-Sheet1-Target_7
Caption: (PPI) information obtained from the STRING and GeneMANIA databases59,61. The network we obtained includes **2**  Supplementary Data 2
Genes (29): ADGRG7 AK6 BBS2 BUD23 CENPW CLHC1 CMTM8 DYNC2I2 FGD4 FNBP1L NAP1L5 NLRP2 PSMG3 RPA3 TTC6 TUBGCP5 TUT4 TYW3 UQCRFS1 USP49 VWA5A WDR11 YPEL1 ZNF280D ZNF528 ZNF593 ZNF75A ZNF83 ZSCAN30

Column: 42003_2021_2973_MOESM5_ESM.xlsx-Sheet1-Source_8
Caption: (PPI) information obtained from the STRING and GeneMANIA databases59,61. The network we obtained includes **2**  Supplementary Data 2
Genes (15): ADGRG7 AK6 CENPW EIF1AY FGD4 FNBP1L FYRD1 NAP1L5 NLRP2 PSMG3 RPA3 TTC6 YPEL1 ZNF528 ZNF75A

Column: 42003_2021_2973_MOESM5_ESM.xlsx-Sheet1-Target_8
Caption: (PPI) information obtained from the STRING and GeneMANIA databases59,61. The network we obtained includes **2**  Supplementary Data 2
Genes (15): ADGRG7 AK6 CENPW DYNC2I2 EIF1AY FGD4 FNBP1L NAP1L5 NLRP2 PSMG3 RNF26 RPA3 TCEAL7 ZNF528 ZNF75A

Column: 42003_2021_2973_MOESM4_ESM.xlsx-Sheet1-Unnamed_1
Caption: only genes dysregulated in the same direction at all timepoints. This analysis led to **1**  Supplementary Data 1
Genes (43): ADGRG7 BBS2 CALR CBX1 CLHC1 CMTM8 CRACD CROT DNAJC15 DRC8 EEF1A1 FOS GOPC GPATCH8 GTF2I HNRNPC LRIG3 MLF1 NAP1L5 NCALD NLRP2 NME4 PDIA6 PHYH PLCB4 PRTG PSMG3 PTGR1 RALGPS2 RBM39 RSRP1 S100A6 SHH TCEAL5 TCF25 TMEM132C TMEM38B TSPYL5 TTC3 VWA5A ZNF280D ZNF528 ZSCAN30

Column: 42003_2021_2973_MOESM4_ESM.xlsx-Sheet1-Unnamed_4
Caption: only genes dysregulated in the same direction at all timepoints. This analysis led to **1**  Supplementary Data 1
Genes (49): ADA2 AKAP8L ANKRD26 ANKRD36 ARGLU1 ARMC2 AZI2 CAT CCNL1 CHCHD2 CSRP1 DAAM1 FAM184A FBXO9 FGD4 FNBP1L GOLGA8B IRX3 KIF27 LUC7L3 MAP3K12 MGMT MRPS21 NAALAD2 NDUFB11 NKD1 NKX6-1 NONO NSA2 NSMCE1 PDAP1 PHTF1 PPP1R21 PSMA4 RAB4A RNPC3 RRAGB RSRC2 SH3YL1 SLC7A8 SPATA7 STK33 TASOR TRA2A TTC12 TUT4 VPS39 ZNF75A ZNF83

Column: 42003_2021_2973_MOESM4_ESM.xlsx-Sheet1-Unnamed_7
Caption: only genes dysregulated in the same direction at all timepoints. This analysis led to **1**  Supplementary Data 1
Genes (54): ABCA5 AK4 AK6 ANKRD11 ATG101 BTN2A2 BUD23 CCNB1IP1 CEP350 CHD2 CNTNAP2 CSNK1G3 DAB1 DYNC2I2 EIF3A EIF3B ELOVL5 FGFR1 FTH1 FYRD1 FZD7 GNAS GXYLT1 IFI27L1 IPO9 MCL1 MRPL15 MRPL17 MYO10 NAA20 NDUFA12 NR1D2 NUDT21 NUP62 PSMC3IP RAB9A RBM12 RFWD3 RPA3 RTCB SFSWAP SHROOM3 SMARCB1 SNX9 SOD1 SREK1IP1 SUGT1 TET3 THAP7 TRMT1L TTC6 UBE2D2 USP49 ZNF593

Column: 42003_2021_2973_MOESM4_ESM.xlsx-Sheet1-Unnamed_10
Caption: only genes dysregulated in the same direction at all timepoints. This analysis led to **1**  Supplementary Data 1
Genes (57): ABLIM1 ABRACL ANXA5 BRCA2 CAMK2D CCT4 CCT8 CENPW CHAC1 CNN3 CRKL CSRP2 CUL3 DPH3 EIF1AY EMP2 ENAH EXOC5 FRA10AC1 GHITM GNB1 GOLT1B HIC2 HNRNPA3 HSPA1B IARS1 IPO5 IPO7 IQCB1 LANCL1 LSM3 MYL9 NDUFB6 NME1 PFKP PHB1 PKP2 PLIN2 POU6F2 PSMB5 PSMD7 PTPRZ1 RPN2 RRAGD RRP7A SC5D SLK SPRED1 SRA1 TCEAL7 TCTN3 THUMPD3 TIMELESS UQCRFS1 WDR11 XPOT YPEL1

Column: 42003_2021_2973_MOESM4_ESM.xlsx-Sheet1-Unnamed_13
Caption: only genes dysregulated in the same direction at all timepoints. This analysis led to **1**  Supplementary Data 1
Genes (43): ACTN1 CD164 CD59 COMT CRYZ CSTB CTSB CYCS CYFIP1 DLK1 EGLN3 EPHA4 GPC3 HSD17B4 HSPA1A HSPA8 HYCC1 IWS1 KMT2A LGI1 LMAN1 MED15 MYL12A MYL6 NIPA2 OSBPL8 PALLD PCBP1 PCSK1 PEG10 PGD PGK1 RANBP1 RNF26 SLC25A4 SMARCA4 SNAP29 SRSF9 TAGLN TUBGCP5 TYW3 ZNF37A ZNF880

Column: 42003_2021_2973_MOESM7_ESM.xlsx-Sheet1-Gene
Caption: network are already known to be associated with PD (for references see Supplementary Data **4**)  Supplementary Data 4
Genes (44): ACTN1 AK4 AK6 ATG101 AZI2 BBS2 CALR CD59 CMTM8 COMT CRYZ CYFIP1 DLK1 DRC8 ENAH EXOC5 FOS GOPC GPC3 HNRNPC HSPA8 LGI1 LMAN1 MLF1 MYL12A MYL6 NAP1L5 NIPA2 NLRP2 OSBPL8 PALLD PGK1 PTGR1 RANBP1 RSRP1 S100A6 SLC25A4 TCEAL5 TSPYL5 TYW3 ZNF280D ZNF37A ZNF528 ZNF880

Column: 42003_2021_2973_MOESM7_ESM.xlsx-Sheet1-Gene_1
Caption: network are already known to be associated with PD (for references see Supplementary Data **4**)  Supplementary Data 4
Genes (50): BTN2A2 CAT CBX1 CCNB1IP1 CD164 CENPW CEP350 CHCHD2 CNTNAP2 CRKL CSNK1G3 CSTB CTSB DNAJC15 DPH3 EEF1A1 EGLN3 EIF1AY EIF3A EIF3B FBXO9 FZD7 GTF2I HIC2 HLA-B HSD17B4 HYCC1 IFI27L1 IPO7 IPO9 IQCB1 KMT2A LANCL1 MED15 MRPL15 MRPL17 MYL9 MYO10 NAA20 NDUFB11 NME4 NONO NSA2 NUP62 PCBP1 PDAP1 PFKP PGD PKP2 TASOR

Column: 42003_2021_2973_MOESM7_ESM.xlsx-Sheet1-Gene_2
Caption: network are already known to be associated with PD (for references see Supplementary Data **4**)  Supplementary Data 4
Genes (46): ABRACL BUD23 CNN3 CUL3 CYCS DYNC2I2 FRA10AC1 GNB1 GOLGA8B IPO5 MGMT PHYH PSMB5 PSMD7 PSMG3 RAB4A RBM12 RFWD3 RNF26 RRAGD RRP7A RTCB SC5D SH3YL1 SHROOM3 SLC7A8 SLK SMARCB1 SNAP29 SRA1 SRSF9 STK33 TCEAL7 TCF25 TCTN3 THAP7 THUMPD3 TMEM38B TRA2A TTC3 TUBGCP5 WDR11 YPEL1 ZNF593 ZNF75A ZNF83

Column: 42003_2021_2973_MOESM7_ESM.xlsx-Sheet1-Gene_3
Caption: network are already known to be associated with PD (for references see Supplementary Data **4**)  Supplementary Data 4
Genes (55): ABCA5 ABLIM1 AKAP8L ANKRD11 ANKRD26 ANKRD36 ANXA5 ARGLU1 ARMC2 BRCA2 CAMK2D CCNL1 CCT4 CCT8 CHAC1 CHD2 CLHC1 CRACD CROT CSRP1 CSRP2 DAAM1 DAB1 ELOVL5 EMP2 EPHA4 FAM184A FGD4 FGFR1 FNBP1L FTH1 GHITM GNAS GOLT1B GPATCH8 GXYLT1 HNRNPA3 HSPA1A HSPA1B IARS1 IRX3 KIF27 LRIG3 LSM3 LUC7L3 MAP3K12 MCL1 MRPS21 MT-CO3 PLCB4 PTPRZ1 RALGPS2 RNPC3 SPRED1 TAGLN

Column: 42003_2021_2973_MOESM7_ESM.xlsx-Sheet1-Gene_4
Caption: network are already known to be associated with PD (for references see Supplementary Data **4**)  Supplementary Data 4
Genes (51): FYRD1 MT-CYB MT-ND5 NAALAD2 NCALD NDUFA12 NDUFB6 NKD1 NKX6-1 NME1 NR1D2 NSMCE1 NUDT21 PCSK1 PDIA6 PEG10 PHB1 PHTF1 PLIN2 POU6F2 PPP1R21 PRTG PSMA4 PSMC3IP RAB9A RBM39 RPA3 RPN2 RRAGB RSRC2 SFSWAP SHH SNX9 SOD1 SPATA7 SREK1IP1 SUGT1 TET3 TIMELESS TMEM132C TRMT1L TTC12 TTC6 TUT4 UBE2D2 UQCRFS1 USP49 VPS39 VWA5A XPOT ZSCAN30
